Gene lists read by software from the paper's tables and supplementary files (Rummagene). Names were converted to human gene symbols, whatever the organism studied; row order is not kept.

Genes (16): AKT1, AKT2, AKT3, ALK, APC, AR, ARID1A, ATM, ATR, BAP1, BARD1, BCL2, BCL6, BRAF, BRCA1, BRCA2
Column: CAM4-12-6615-s001.docx-1-SNV_and_InDels
Caption: obtained of tissue biopsy specimens from biobank. Patient's anatomo‐pathologic data are shown in Table **S1**  Table S1. Table S2. Table S3. Table S4  Click here for additional data file

Genes (16): BRIP1, BTK, CARD11, CCND1, CCND2, CCNE1, CD79A, CD79B, CDH1, CDK12, CDK4, CDK6, CDKN2A, CEBPA, CHEK1, CHEK2
Column: CAM4-12-6615-s001.docx-1-SNV_and_InDels_1
Caption: obtained of tissue biopsy specimens from biobank. Patient's anatomo‐pathologic data are shown in Table **S1**  Table S1. Table S2. Table S3. Table S4  Click here for additional data file

Genes (16): ABRAXAS1, CREBBP, CSF1R, CTNNB1, DDR2, DNMT3A, EGFR, EP300, ERBB2, ERBB3, ERBB4, ERCC1, ERCC2, ERG, ESR1, EZH2
Column: CAM4-12-6615-s001.docx-1-SNV_and_InDels_2
Caption: obtained of tissue biopsy specimens from biobank. Patient's anatomo‐pathologic data are shown in Table **S1**  Table S1. Table S2. Table S3. Table S4  Click here for additional data file

Genes (16): FANCI, FANCL, FBXW7, FGF1, FGF10, FGF14, FGF2, FGF23, FGF3, FGF4, FGF5, FGF6, FGF7, FGF8, FGF9, FGFR1
Column: CAM4-12-6615-s001.docx-1-SNV_and_InDels_3
Caption: obtained of tissue biopsy specimens from biobank. Patient's anatomo‐pathologic data are shown in Table **S1**  Table S1. Table S2. Table S3. Table S4  Click here for additional data file

Genes (16): FGFR2, FGFR3, FGFR4, FLT1, FLT3, FOXL2, GEN1, GNA11, GNAQ, GNAS, HNF1A, HRAS, IDH1, IDH2, INPP4B, JAK2
Column: CAM4-12-6615-s001.docx-1-SNV_and_InDels_4
Caption: obtained of tissue biopsy specimens from biobank. Patient's anatomo‐pathologic data are shown in Table **S1**  Table S1. Table S2. Table S3. Table S4  Click here for additional data file

Genes (15): JAK3, KDR, KIT, KRAS, MAP2K1, MAP2K2, MCL1, MDM2, MDM4, MET, MLH1, MLLT3, MPL, MRE11, MSH2
Column: CAM4-12-6615-s001.docx-1-SNV_and_InDels_5
Caption: obtained of tissue biopsy specimens from biobank. Patient's anatomo‐pathologic data are shown in Table **S1**  Table S1. Table S2. Table S3. Table S4  Click here for additional data file

Genes (16): MSH3, MSH6, MTOR, MUTYH, MYC, MYCL, MYCN, MYD88, NBN, NF1, NOTCH1, NOTCH2, NOTCH3, NPM1, NRAS, NRG1
Column: CAM4-12-6615-s001.docx-1-SNV_and_InDels_6
Caption: obtained of tissue biopsy specimens from biobank. Patient's anatomo‐pathologic data are shown in Table **S1**  Table S1. Table S2. Table S3. Table S4  Click here for additional data file

Genes (16): PALB2, PDGFRA, PDGFRB, PIK3CA, PIK3CB, PIK3CD, PIK3CG, PIK3R1, PMS2, PPP2R2A, PTCH1, PTEN, PTPN11, RAD51, RAD51B, RAD51C
Column: CAM4-12-6615-s001.docx-1-SNV_and_InDels_7
Caption: obtained of tissue biopsy specimens from biobank. Patient's anatomo‐pathologic data are shown in Table **S1**  Table S1. Table S2. Table S3. Table S4  Click here for additional data file

Genes (16): RAD51D, RAD54L, RB1, RET, RICTOR, ROS1, RPS6KB1, SLX4, SMAD4, SMARCB1, SMO, SRC, STK11, TERT, TET2, TP53
Column: CAM4-12-6615-s001.docx-1-SNV_and_InDels_8
Caption: obtained of tissue biopsy specimens from biobank. Patient's anatomo‐pathologic data are shown in Table **S1**  Table S1. Table S2. Table S3. Table S4  Click here for additional data file

Paper: PMC10067107
